Paper: PMC4320840
Source: Rummagene, which extracts columns of genes from supplementary tables. Genes are given as human symbols even where the study used another organism, and not in the table's order.

Column: 13148_2014_40_MOESM5_ESM.xlsx-SupTable1-Unnamed_4
Genes (876): ABCB7, ABCD1, ABI2, ACE2, ACOT9, ACSL4, ACSM1, ACTN4, ACTRT1, ADGRG2, ADGRG4, AFF2, AGTR2, AHNAK, AIFM1, AKAP14, AKAP4, ALAS2, ALDH1A3, ALG13, ALK, ALX4, AMDHD2, AMELY, AMER1, AMMECR1, AMOT, ANKRD11, ANOS1, AP1M2, AP1S2, AP2B1, APCDD1, APEX2, APLN, APOO, APOOL, AR, ARAF, ARHGAP36, ARHGAP4, ARHGAP6, ARHGEF6, ARHGEF9, ARID1B, ARL13A, ARMCX1, ARMCX2, ARMCX3, ARMCX4, ARMCX5, ARMCX6, ARR3, ARRB2, ARSD, ARSF, ARSH, ARSL, ARX, ASB11, ASB12, ASB9, ATAD5, ATG4A, ATP11C, ATP1B4, ATP2B3, ATP6AP1, ATP6AP2, ATP7A, ATRX, ATXN3L, AVPR2, AWAT1, AWAT2, BACH1, BCAP31, BCLAF3, BCOR, BCORL1, BEND2, BEX1, BEX2, BEX3, BEX4, BEX5, BGN, BMP15, BMX, BRCA2, BRD10, BRK1, BRS3, BRWD3, BSX, BTK, C1GALT1C1, CA5B, CACNA1F, CACYBP, CAPN6, CASK, CBLL2, CCBE1, CCDC120, CCDC14, CCDC160, CCDC177, CCDC22, CCDC85C, CCNB3, CCNQ, CCNYL1, CD40LG, CD99L2, CDH23, CDK16, CDK6, CDKL5, CDX4, CENPI, CFAP47, CFP, CHM, CHRDL1, CHST7, CITED1, CKM, CLCN4, CLCN5, CLCNKB, CLDN2, CLDND1, CLIC2, CLTRN, CLUH, CLYBL, CMC4, CNGA2, CNKSR2, CNTNAP2, COL25A1, COL4A5, COL4A6, COPZ2, COX7B, CPXCR1, CRIPTO3, CROCC, CSMD1, CSNK1D, CSNK2A1, CSTF2, CT45A1, CT45A6, CT47B1, CT55, CT83, CTAG2, CTPS2, CTSZ, CTTNBP2NL, CUL4B, CXorf38, CXorf65, CXorf66, CYBB, CYP1B1, CYSLTR1, DACH1, DACH2, DAZL, DCAF12L1, DCAF12L2, DCAF8L1, DCAF8L2, DCHS2, DCX, DDAH2, DDX3X, DDX3Y, DDX53, DDX55, DDX6, DEK, DGAT2L6, DGCR2, DGKK, DIAPH2, DIPK2B, DKC1, DLG3, DMD, DNAJC21, DNAJC3, DNASE1L1, DNPH1, DOC2A, DOCK11, DRP2, DTNB, DTX3, DUSP21, DUSP9, DYDC2, DYNLT3, EBP, EDA, EDA2R, EFHC2, EFNB1, EGFL6, EIF1AX, EIF1AY, EIF2S3, EIF3J, ELF4, ELK1, EMD, ENOX2, EOLA1, EOLA2, ERAS, ERC1, ESX1, ETF1, EZHIP, F8, F9, FAAH2, FAM120C, FAM133A, FAM181B, FAM199X, FAM25A, FAM3A, FAM47A, FAM47B, FAM47C, FAM50A, FAM9A, FAM9B, FAM9C, FANCB, FATE1, FBXO17, FBXO47, FGD1, FGF13, FGF16, FHL1, FKBP1B, FLNA, FLNB, FMR1NB, FOXN3, FOXO4, FOXP3, FOXR2, FRMD7, FRMPD4, FSCN1, FTHL17, FTL, FTSJ1, FUNDC1, FUNDC2, G6PD, GAB3, GABRA3, GABRE, GABRQ, GAD2, GAGE12J, GAGE2A, GATA1, GBE1, GCK, GDI1, GDPD2, GEMIN7, GEMIN8, GJA3, GK, GLOD5, GLRA2, GLUD2, GNL3L, GPC3, GPC4, GPKOW, GPM6B, GPR101, GPR119, GPR143, GPR173, GPR174, GPR50, GPRASP1, GPRASP2, GPRASP3, GPX1, GPX5, GRB2, GRIA3, GRIPAP1, GRM8, GRPR, GSPT2, GUCY2F, GYG2, H2AP, HAUS7, HAX1, HCCS, HCFC1, HDAC6, HDAC8, HDX, HEPH, HIGD1A, HMGA1, HMGB3, HMGN5, HNRNPD, HNRNPH2, HPRT1, HS6ST2, HSD17B10, HSD17B4, HTATSF1, HTR2C, HUWE1, IDH3G, IDS, IGBP1, IGSF1, IGSF8, IKBKG, IL13RA1, IL13RA2, IL1RAPL1, IL1RAPL2, IL2RG, INTS6L, IQSEC2, IRAK1, IRS4, ITIH6, ITM2A, JADE1, JADE3, KAT7, KCND1, KCNE5, KCNIP3, KDM5C, KDM5D, KDM6A, KIAA1210, KIF4B, KLF1, KLF8, KLHL13, KLHL15, KLHL34, KLHL4, KRABD4, KRT77, L1CAM, LAGE3, LAMP2, LANCL3, LAS1L, LDOC1, LEMD2, LHFPL1, LHX8, LMO1, LONRF3, LPAR4, LRCH2, LRIF1, LUZP4, MACROD1, MAGEA1, MAGEA10, MAGEA12, MAGEA2, MAGEA3, MAGEA4, MAGEA6, MAGEA8, MAGEB1, MAGEB10, MAGEB16, MAGEB18, MAGEB2, MAGEB3, MAGEB4, MAGEB6, MAGEC1, MAGEC2, MAGEC3, MAGED1, MAGED2, MAGEE1, MAGEE2, MAGEH1, MAGIX, MAGT1, MAMLD1, MAOA, MAOB, MAP3K15, MAP7D2, MAP7D3, MARVELD1, MB, MBNL3, MBTPS2, MCF2, MCTS1, MECP2, MED12, MED14, MED26, MGST2, MID1, MID1IP1, MID2, MIS18BP1, MMGT1, MOCOS, MORC4, MORF4L2, MOSPD1, MOSPD2, MPDU1, MPP1, MRFAP1, MSL3, MSN, MTCL3, MTFR1, MTM1, MTMR1, MTMR12, MTMR8, MXRA5, MYF5, NAA10, NAB1, NALF2, NAP1L2, NDP, NDUFA1, NDUFB11, NEXMIF, NHS, NHSL2, NICN1, NKAP, NKRF, NLGN3, NLGN4X, NLGN4Y, NOX1, NPDC1, NR0B1, NR3C1, NREP, NRK, NSD1, NSDHL, NUDT10, NUDT11, NUP58, NUP62CL, NXF3, NXT2, NYX, OCRL, OPHN1, OPN1LW, OPN1MW, OR13H1, OSCP1, OTC, OTP, OTUD5, OTUD6A, P2RY10, P2RY4, PABIR2, PABIR3, PABPC1L2A, PABPC1L2B, PABPC5, PAGE1, PAGE2, PAGE2B, PAGE3, PAGE4, PAGE5, PAK3, PARD3, PARD3B, PASD1, PBDC1, PCDH11X, PCDH11Y, PCDH19, PCSK1N, PCYT1B, PDHA1, PDK3, PDZD11, PDZD4, PDZD8, PEX10, PFKFB1, PGK1, PGRMC1, PHEX, PHF6, PHF8, PHKA1, PHKA2, PIGA, PIM2, PIN4, PIR, PJA1, PLAC1, PLCH2, PLEKHA7, PLP1, PLP2, PLS3, PLXNA3, PLXNB3, PNCK, PNMA3, PNMA5, PNPLA4, POF1B, POLA1, PORCN, POU3F2, POU3F4, PPEF1, PPFIA1, PPFIA3, PPP1R13L, PPP1R2C, PPP1R3F, PPP1R3G, PPP4R3C, PQBP1, PRAF2, PRDM4, PRDM8, PRDX4, PRICKLE3, PRKX, PRPS1, PRPS1L1, PRPS2, PRR32, PRR4, PRRG1, PRRG3, PRRT4, PSMA6, PTCHD1, PTPRD, PTPRN2, PUDP, PWWP3B, RAB20, RAB33A, RAB39B, RAB40A, RAB40AL, RAB40C, RAB41, RAB5B, RAB9A, RAB9B, RAD21, RADX, RAI2, RAP2C, RARB, RBBP7, RBM10, RBM24, RBM3, RBM41, RBMX, RBMX2, RELB, RENBP, REPS2, RFTN1, RGN, RHOXF1, RIBC1, RIOK3, RLIM, RNASEH2C, RNF128, RP2, RPGR, RPL10, RPL36A, RPL39, RPP21, RPS4X, RPS4Y1, RPS4Y2, RPS6KA3, RPS6KA6, RRAGB, RS1, RTL3, RTL4, RTL8A, RTL8B, RTL8C, RTL9, SACK1F, SAGE1, SALL1, SASH3, SAT1, SATL1, SCIN, SCML1, SCML2, SENP2, SEPHS1, SERPINA7, SGMS2, SGPP2, SH2D1A, SH3KBP1, SHANK3, SHROOM2, SHROOM4, SLC10A3, SLC16A2, SLC17A7, SLC25A14, SLC25A43, SLC25A53, SLC35A2, SLC38A5, SLC51A, SLC6A14, SLC6A4, SLC6A6, SLC6A8, SLC7A3, SLC9A2, SLC9A6, SLC9A7, SLITRK2, SLITRK4, SMAD2, SMARCA1, SMC1A, SMIM10, SMIM24, SMIM9, SMPX, SMS, SNED1, SNX12, SOD3, SOWAHD, SOX3, SPACA5, SPANXC, SPANXN1, SPANXN2, SPANXN3, SPANXN4, SPANXN5, SPIN2A, SPIN2B, SPIN3, SPIN4, SRCIN1, SRP72, SRPK3, SRPX, SRPX2, SRY, SSR4, SSX1, SSX3, SSX5, SSX7, ST14, STAG2, STARD8, STEEP1, STK24, STK26, STS, SUN1, SUPT20HL1, SUPT20HL2, SUV39H1, SYAP1, SYN1, SYP, SYTL4, SYTL5, TAB3, TAF7L, TAF9B, TASL, TBC1D15, TBC1D25, TBC1D8B, TBL1X, TBL1Y, TBX22, TCEAL1, TCEAL2, TCEAL3, TCEAL4, TCEAL5, TCEAL6, TCEAL7, TCEAL8, TCEAL9, TCEANC, TEAD4, TENM1, TENT5C, TENT5D, TEX11, TEX13B, TFDP1, TFDP3, TFE3, TGIF2LY, THAP12, THOC2, TIMM17B, TIMM8A, TKTL1, TLE1, TLR7, TMEM116, TMEM131, TMEM164, TMEM185A, TMEM187, TMEM243, TMEM255A, TMEM263, TMEM35A, TMEM47, TMLHE, TMSB15A, TMSB4Y, TNK1, TNMD, TOM1L1, TOMM40, TOX, TRAPPC2, TREX2, TRIB1, TRMT2B, TRO, TRPV1, TSC22D3, TSPAN2, TSPAN6, TSPAN7, TSPY2, TSPY4, TSPYL2, TSR2, TTC1, TUBB, TUBB8, TXLNG, UBA1, UBE2A, UBL4A, UBQLN2, UCHL3, UGDH, UPF3B, UPRT, USP11, USP26, USP43, USP51, USP9X, USP9Y, UTP14A, UTY, UXT, VBP1, VCF2, VCX, VCX2, VCX3A, VCX3B, VEGFD, VGLL1, VKORC1, VMA21, VSIG1, VSIG4, VWA8, WAS, WDR13, WDR44, WDR45, WNK3, WWC3, XAGE3, XAGE5, XG, XIAP, XK, XKRX, XPNPEP2, YARS2, YIPF6, YWHAQ, ZBTB33, ZC3H12B, ZC3H14, ZC4H2, ZCCHC12, ZCCHC13, ZDHHC15, ZDHHC9, ZFP92, ZFTRAF1, ZFX, ZFY, ZIC3, ZMAT1, ZMYM2, ZNF157, ZNF16, ZNF182, ZNF185, ZNF275, ZNF280C, ZNF281, ZNF34, ZNF396, ZNF41, ZNF449, ZNF607, ZNF630, ZNF69, ZNF711, ZNF75D, ZNF81, ZPBP2, ZRSR2, ZXDA, ZXDB

Column: 13148_2014_40_MOESM5_ESM.xlsx-SupTable2-Unnamed_4
Genes (206): ABI2, ACSM1, ACTN4, AHNAK, ALDH1A3, ALK, ALX4, AMDHD2, ANKRD11, AP1M2, AP2B1, APCDD1, ARID1B, ARRB2, ATAD5, BACH1, BRCA2, BRD10, BRK1, BSX, CACYBP, CCBE1, CCDC14, CCDC177, CCDC85C, CCNYL1, CDH23, CDK6, CKM, CLCNKB, CLDND1, CLUH, CLYBL, CNTNAP2, COL25A1, COPZ2, CROCC, CSMD1, CSNK1D, CSNK2A1, CTSZ, CTTNBP2NL, CYP1B1, DACH1, DAZL, DCHS2, DDAH2, DDX55, DDX6, DEK, DGCR2, DNAJC21, DNAJC3, DNPH1, DOC2A, DTNB, DTX3, DYDC2, EIF3J, ERC1, ETF1, FAM181B, FAM25A, FBXO17, FBXO47, FKBP1B, FLNB, FOXN3, FSCN1, FTL, GAD2, GBE1, GCK, GEMIN7, GJA3, GPX1, GPX5, GRB2, GRM8, HAX1, HIGD1A, HMGA1, HNRNPD, HSD17B4, IGSF8, JADE1, KAT7, KCNIP3, KIF4B, KLF1, KRT77, LEMD2, LHX8, LMO1, LRIF1, MACROD1, MARVELD1, MB, MED26, MGST2, MIS18BP1, MOCOS, MPDU1, MRFAP1, MTCL3, MTFR1, MTMR12, MYF5, NAB1, NICN1, NPDC1, NR3C1, NREP, NSD1, NUP58, OSCP1, OTP, PARD3, PARD3B, PDZD8, PEX10, PLCH2, PLEKHA7, POU3F2, PPFIA1, PPFIA3, PPP1R13L, PPP1R3G, PRDM4, PRDM8, PRPS1L1, PRR4, PRRT4, PSMA6, PTPRD, PTPRN2, RAB20, RAB40C, RAB5B, RAD21, RARB, RBM24, RELB, RFTN1, RIOK3, RNASEH2C, RPP21, SACK1F, SALL1, SCIN, SENP2, SEPHS1, SGMS2, SGPP2, SHANK3, SLC17A7, SLC51A, SLC6A4, SLC6A6, SLC9A2, SMAD2, SMIM24, SNED1, SOD3, SRCIN1, SRP72, ST14, STK24, SUN1, TBC1D15, TEAD4, TENT5C, TFDP1, THAP12, TLE1, TMEM116, TMEM131, TMEM243, TMEM263, TNK1, TOM1L1, TOMM40, TOX, TRIB1, TRPV1, TSPAN2, TTC1, TUBB, TUBB8, UCHL3, UGDH, USP43, VKORC1, VWA8, YARS2, YWHAQ, ZC3H14, ZFTRAF1, ZMYM2, ZNF16, ZNF281, ZNF34, ZNF396, ZNF607, ZNF69, ZPBP2

Column: 13148_2014_40_MOESM5_ESM.xlsx-SupTable3-Unnamed_3
Genes (414): ABCC4, ABTB3, ACACA, ACP5, ACSF3, ACSS3, ADAM11, ADAMTS6, ADAMTSL5, ADRB1, AFAP1, AKAP8L, ALDH1A2, ALX3, AMER3, ANKMY1, ANKRD11, ANKRD34B, ANKRD34C, AP3B2, APOL1, AQP5, ARHGAP29, ARID5A, ASIC5, ASL, ASPA, ATP13A2, ATP5ME, ATXN7L2, B3GNT9, BARHL2, BCL6, BCL6B, BCO1, BLOC1S2, BMP4, BMP6, BMP8A, BNC1, BOK, C3orf52, CACNA1G, CACNA1I, CADPS2, CALB1, CALD1, CALHM2, CAPN2, CAPZB, CASS4, CBX4, CBX7, CBY3, CC2D2A, CCDC102B, CCDC33, CCDC85C, CCDC88C, CCND3, CCNI2, CCNO, CCRL2, CD46, CELF6, CELSR3, CHD1L, CHGA, CHST3, CILP2, CKB, CLVS2, CMAS, CNGA3, CNPPD1, CNR2, CNTN1, COL1A1, COL6A3, COMMD1, COX14, CPEB1, CPLX2, CPQ, CSNK1D, DDAH2, DDO, DES, DHX36, DHX40, DIPK1A, DIRAS3, DLX5, DNAJC6, DNER, DNMT3A, DOC2A, DOCK9, E2F8, EBF3, EBF4, EDARADD, EIF1, ELOVL2, EPAS1, EPHX3, ERMN, ERRFI1, ESD, ESRP1, EVI5L, EVX2, EZR, F5, FADD, FAM171A2, FAM181B, FAM78B, FBXL16, FBXO41, FHL2, FHL5, FJX1, FOXG1, FOXI3, FRMD8, FTH1, FUT3, GARIN5B, GCNT2, GJA3, GJD4, GK5, GLI3, GLRA1, GNG12, GNG4, GPR176, GPR62, GPR78, GREM1, GRIN2C, GRM2, GRM8, GSC, HES6, HEYL, HIVEP3, HLA-DPB1, HLA-F, HMG20B, HMGN4, HMX2, HOOK2, HOXC4, HSPA2, HSPB6, HTR6, HTR7, HVCN1, ICAM5, IFI35, IFT140, IGDCC3, IGF2BP1, IGSF11, IGSF9B, IL3, INSM1, INSM2, IP6K1, IPO8, IQCE, IRF8, IRS2, ITGA2B, ITPKA, JARID2, KCNAB3, KCNC2, KCNK12, KCNQ1, KCTD1, KIF13A, KIF5C, KLF14, KLHDC4, KLHL35, KMT2C, KSR2, LAG3, LDB2, LHFPL4, LIMCH1, LMO3, LMO7, LPAR5, LRP5, LRRC4C, LVRN, MAFF, MAP3K6, MAP3K8, MASP1, MBP, MCF2L, MECOM, MEDAG, MEGF6, MEOX1, MEX3D, MGA, MGP, MKLN1, MMP15, MPP2, MTCL3, MZB1, NDUFS5, NEFM, NEURL1B, NEUROD1, NFIA, NFYC, NHLH2, NHLRC1, NHSL1, NLK, NOSTRIN, NOTCH4, NOVA2, NPFFR2, NQO1, NR2E3, NR5A2, NRBP2, NRG2, NRP1, NRXN3, NT5DC1, NWD1, OBSCN, OLFM3, OLIG3, OR5B17, OR9Q1, OTOP3, OTUD7A, OTX1, OTX2, PAK6, PAX3, PAX6, PCDH10, PDE4C, PDE7B, PDZD2, PEAR1, PENK, PI4KB, PIP5K1C, PITX2, PLCD4, PMPCB, PNMA8B, PNPLA1, POLR2C, POU3F1, PPM1E, PPP1CC, PRDM10, PRDM14, PRDM6, PRICKLE2, PRKCA, PRLHR, PRMT8, PRRT1, PRRT4, PTP4A1, PTPRN, PXN, RAB27A, RAD21L1, RASSF5, RASSF6, RBM11, RCAN1, RGS22, RHPN2, RINL, RIPK4, RNF170, RNF180, RNF39, ROR1, RPA2, RPL31, RPS6KA2, RPTOR, RUNX3, RXFP3, RXRG, RYR2, SAAL1, SALL4, SARM1, SCAP, SCG3, SCGN, SCN1B, SELENOM, SERTAD2, SEZ6, SFMBT1, SH2B2, SHANK2, SHISAL2A, SIM1, SLC12A5, SLC16A11, SLC22A8, SLC25A22, SLC25A42, SLC38A7, SLC6A2, SLC6A4, SMAD2, SND1, SOBP, SOCS1, SOD2, SOWAHA, SOX1, SOX10, SP8, SREBF1, SRRM4, SST, ST8SIA1, STOX2, STXBP5L, SYNGAP1, SYNGR3, SYPL2, SYT14, SYT7, TACC2, TAFA3, TBR1, TBX18, TBX20, TCF21, TCP11, TEKTL1, TENM2, TESC, TFAP2A, TFAP2E, THADA, THBS2, TIAL1, TJP1, TMEM181, TMEM185B, TMEM196, TMEM8B, TNK1, TP73, TPBG, TPCN1, TRAF3IP2, TRIL, TRIM15, TRIM45, TRIM56, TRIM59, TRPV4, TSPAN5, UNC79, UNC93B1, UNKL, USP35, USP46, VAX1, VGF, VPS52, VWA5B1, VWA7, WHRN, WLS, WWTR1, YAP1, YEATS4, ZAR1, ZBTB39, ZEB2, ZFAND4, ZFPM2, ZIC1, ZIC2, ZIC4, ZKSCAN7, ZNF154, ZNF233, ZNF423, ZNF577, ZNF613, ZNF692, ZNF808, ZNF875, ZNRF2, ZP2, ZYG11A
